Paper: PMC9323276
Gene lists read by software from the paper's tables and supplementary files (Rummagene). Names were converted to human gene symbols, whatever the organism studied; row order is not kept.

Column: molecules-27-04390.nxml--Gene
Caption: presence of biomarker genes that are found both in smokers and T2D (Shown in **Table 2**)  Identified possible target genes or biomarkers that are shared by smoking and type 2 diabetes have been confirmed by previous studiesSPP1MICAPSMB8XISTDUSP8ABRPRRC2ANTRK1EPHA7SELLPRIM1KIFC1ZNF385DHLA-DPB1
Genes (13): ABR, DUSP8, EPHA7, HLA-DPB1, KIFC1, MICA, NTRK1, PRIM1, PRRC2A, PSMB8, SELL, SPP1, ZNF385D
